Paper: PMC11810721
Source: Rummagene, which extracts columns of genes from supplementary tables. Genes are given as human symbols even where the study used another organism, and not in the table's order.

Column: fmolb-12-1542821.nxml-TABLE_3-Immune_cells
Genes (5): CD68 SMAD4 STAT6 CD163 CD8A
